Paper: PMC6755709
Gene lists read by software from the paper's tables and supplementary files (Rummagene). Names were converted to human gene symbols, whatever the organism studied; row order is not kept.

Column: 13287_2019_1376_MOESM4_ESM.xlsx-Additional_Table_3-Unnamed_0
Caption: the transcriptome (Fig. 6a). The ten most deregulated genes (CXCL9, UBD, CXCL11, CXCL10, IDO1, IFI**4**)  Table S3. Contains a list of upstream regulators from Ingenuity Pathway Analysis (IPA) of the significantly deregulated genes from Additional file 3: Table S2. (XLSX 23 kb)
Genes (272): ACKR2, ADCYAP1, AGT, ANGPT2, APOA1, APP, AREG, ARHGAP21, ATF4, ATG16L1, BAK1, BAX, BCL3, BCL6, BID, BRCA1, BTK, BTNL2, C3, C5, C5AR1, CARM1, CBX5, CBX7, CCL11, CCL2, CCN1, CCR5, CD14, CD2, CD28, CD38, CD40, CD40LG, CD5, CDC73, CDKN2A, CEBPB, CGAS, CHRNA7, CHUK, CIP2A, CLDN7, CNOT7, CORT, CR1L, CRKL, CSF1, CSF2, CTSS, CXCL2, CXCL3, CXCL8, CYBB, CYLD, DDIT3, DEPTOR, DNASE2, DOCK8, EBI3, ECSIT, EIF2AK2, ESR1, F2, F2RL1, FADD, FBXO42, FFAR3, FGF7, FN1, FOXO1, FOXO3, FZD9, GADD45A, GAPDH, GFI1, GHRL, GNAI3, GNE, GPS2, GPX1, HCAR2, HDC, HIF1A, HMGB1, HSD11B1, HSPD1, IFI16, IFIH1, IFNA10, IFNA14, IFNA16, IFNA17, IFNA2, IFNA21, IFNA4, IFNA5, IFNA6, IFNA7, IFNA8, IFNAR1, IFNAR2, IFNB1, IFNE, IFNG, IFNGR1, IFNK, IFNL1, IFNL3, IFNL4, IFNW1, IKBKB, IKBKE, IKBKG, IL10RA, IL12A, IL12B, IL15, IL17A, IL17F, IL18, IL1A, IL1B, IL1RN, IL2, IL21, IL27, IL3, IL32, IL33, IL37, IL4, IL5, IL6, IL7, IRAK1, IRF1, IRF3, IRF4, IRF5, IRF7, IRS1, ISG15, JAG2, JAK1, JAK2, JUN, JUNB, KEAP1, KRAS, KRT17, LAMA5, LCN2, LGALS8, LILRB4, LY6E, LYL1, MAP2K1, MAP2K3, MAP3K14, MAPK1, MAVS, MAX, MEOX2, MSC, MYD88, NEUROG1, NFATC2, NFKB1, NFKBIA, NKX2-3, NLRC5, NOD2, NOX4, NR1H2, NR1H3, ORMDL3, OSM, PAF1, PARP1, PARP9, PF4, PIK3R1, PLAAT4, PLAU, PLG, PLK2, PLK4, POR, POU2AF1, POU5F1, PPP2R5C, PRDM1, PRKCA, PRKCD, PRKD1, PRL, PROC, PTGER1, PTGER4, PTPRJ, REL, RELA, RIGI, RIPK1, RIPK2, RNASE1, RNASE2, RPSA, S100A4, SAFB, SAMSN1, SASH1, SCD, SIGIRR, SIRT1, SMARCA4, SNCA, SOCS1, SOCS3, SP1, SPI1, SPP1, STAT1, STAT2, STAT4, STING1, SUMO2, SUMO3, TAB1, TBK1, TCF4, TET2, TGM2, THBS4, TICAM1, TLR1, TLR2, TLR3, TLR4, TLR5, TLR6, TLR7, TLR8, TLR9, TNF, TNFRSF1A, TNFRSF1B, TNFRSF4, TNFSF10, TNFSF11, TNFSF12, TNFSF14, TNFSF15, TNK1, TP53, TRADD, TRAF2, TRAF3IP2, TRAF6, TRIM21, TRIM24, TSC22D3, TYROBP, UBE2I, UCP1, USP18, VCP, VIP, VIPR1, ZBP1, ZNF106

Column: 13287_2019_1376_MOESM8_ESM.xlsx-Scheme-Well; 13287_2019_1376_MOESM8_ESM.xlsx-Data-Well
Caption: Cytokine 27-plex Assay (Fig. 6b). The five cytokines with the highest concentrations (CXCL10, IL-6, IL-**8**)  Annotation and raw data from the secretome analysis. Contains the annotation of individual wells. Date: sample collection date. Medium: “I” = IFN-γ, “T” = TNF-α, 1 = 1 ng/mL, 5 = 5 ng/mL, 25 = 25 ng/mL. Count.B: Cells counted before seeding in Neubauer chamber. Squares.B: Number of squares counted before seeding. Volume.B: Solution volume of the cells for counting before seeding. Days: Conditioning time of the medium. Count.A: Cells counted after conditioning in Neubauer chamber. Squares.A: Number of squares counted after conditioning. Volume.A: Solution volume of the cells for counting after conditioning. Medium: Volume of the conditioned medium. Contains the raw data. All values are in pg/mL. (XLSX 21 kb)
Genes (24): ACKR2, ARHGEF15, BAG6, C12orf57, C3, C5, C6, C9, CENPX, DIO3, ENPP3, F10, F3, F5, F8, F9, GPANK1, H1-0, MAB21L3, MSH5, NDUFA2, SEMA4D, TWF1, UBA7

Column: 13287_2019_1376_MOESM5_ESM.xlsx-Additional_Table_4-Gene_Symbol
Caption: we partially mimic an inflammatory environment by the addition of IFN-γ and TNF-α (+ 2**5**)  Table S4. Contains a list of only significantly deregulated genes regarding MHC molecules from the IPA analysis. (XLSX 8 kb)
Genes (20): B2M, CD74, HLA-A, HLA-B, HLA-C, HLA-DMA, HLA-DOB, HLA-DRA, HLA-DRB4, HLA-DRB5, HLA-E, HLA-F, HLA-G, MR1, NLRC5, PSMB8, PSMB9, TAP1, TAP2, TAPBP
